Paper: PMC10946150 (part 1 of 3)
Gene lists read by software from the paper's tables and supplementary files (Rummagene). Names were converted to human gene symbols, whatever the organism studied; row order is not kept.

Column: 12951_2024_2364_MOESM3_ESM.xlsx-DEG_CD16--Gene_Symbol
Genes (1611): UBE2J1 ATP6AP1 PTAFR PPIB CDC42EP3 TALDO1 SELENOT PTGES3 CCL3 CTNNB1 WDR1 OTUD1 CXCL2 ITGB1 SLC7A5 ORAI2 PRR13 CTNNA1 MBNL1 ACTG1 BOD1L1 TNIP1 GPATCH2L MYADM MANBA UQCRC2 RSL24D1 PTGER4 HIF1A LSM3 ANP32B CMTM3 ATP5F1D KLF13 UFC1 IFNGR1 COX14 SRSF6 COX4I1 NFAT5 SNX3 KDM5A PPP1R2 RPL28 NAP1L1 RPS29 RPL37 UBL3 SF3B2 KRTCAP2 RSRP1 SMAP2 GRN LITAF HLA-C ACSL1 HNRNPC TMED10 NPL S100A10 PSMB1 SCO2 PDLIM5 EEF2 U2AF1 HLA-DRB5 ICAM3 PER1 BUD31 HNRNPF ANKRD13A PGLS RNMT YPEL3 EIF2S3 PCNX1 IFNAR1 NICOL1 C1orf162 TMEM59 RPL8 SH3BGRL SKP1 KLF2 TLN1 GLTP MYL12A LASP1 RNF168 TENT5A RBM39 GRINA DDX17 TAF9 RTRAF NAMPT LDHB RPL12 PPBP PRDX6 SAT2 WIPF1 PPP4C FAM133B GBP4 PLEKHM2 PTBP3 RPL35A C6orf62 MAPRE1 ITGAX RPS28 SLC16A3 FGL2 TTYH3 EPB41L3 ANPEP SMIM26 FTH1 GBP5 MIER1 CTBS CUL3 STK17B PKM ATG12 RPL27 CKAP4 KYNU NOP53 OGA KCTD20 ATP6V1B2 MT-CYB RPS3 DDX5 IRF8 PRKAG2 RAB31 CMPK1 DPP7 RPLP1 RNPEP UBE2D2 LTA4H CXCR4 PABPC1 SF3B1 ATP6AP2 DOCK8 MAP2K2 FXYD5 RTN3 WDR26 SAR1A UFD1 H1-10 ADAM8 RAP1A JARID2 RPL31 RPL18A EDF1 MT2A FCN1 ADA APH1A USP34 XBP1 PSEN1 ANKRD11 TRIP12 LAMTOR4 ACAP2 HGS JOSD1 RB1CC1 MORF4L1 DHRS7 C5AR1 VAMP3 TSPAN14 FURIN PLEC LAPTM4A RPL13A NBPF10 RPL15 ARF4 PLAUR FLNA TAOK3 ABTB1 HIGD2A QKI LAMTOR5 HMGB1 TM9SF3 PDE4A SPCS3 PTEN IFRD1 PSTPIP2 HMGB2 CMIP CXCL16 HNRNPL TYMP FNIP2 PRPF8 TMED5 AKAP13 MAPKAPK2 FTL PICALM RPL22L1 NR3C1 BHLHE40 MATR3 SIPA1L1 PNRC1 CALR CALM3 RBM5 JMJD1C FCER1G TLE4 FOXO3 PCBP2 RELB LAP3 DCP2 USP15 SRSF3 GRB2 TMED2 PLA2G7 GCH1 ATF4 RACK1 PRMT2IP PNPLA8 DAZAP1 CST3 EHD4 RPL10 RIPK2 CTDNEP1 SLC6A6 ST13 IFI30 ID2 RPN2 TMEM165 GNG5 PLSCR1 GTF2I PDCD6IP CD86 JAK1 COX7B MPEG1 MEF2C CALM1 PFN1 SLAMF7 NCOR1 HMOX1 STK4 ATP5MK DNAJB11 CGGBP1 PIM1 GGA1 ADGRE2 DOCK4 PLXDC2 RAB5C TRPS1 CTSL DUSP1 CD83 IRS2 DYNLRB1 S100A8 YWHAH BLOC1S1 BAZ1A RAC1 EAPP VAPA SLC11A1 SEMA6B SYAP1 APOL6 PSME1 RPL9 NLRP3 EIF3L ARF6 SET BCAP31 BCLAF1 IVNS1ABP DNAJA1 BNIP2 CCNI NIPBL CAPNS1 STAB1 CLIC1 UQCRQ MYL12B NFKBIZ FERMT3 TIMP1 RHOA MLLT6 DBNL PITPNA GAS7 GNA15 BCL7B PTRHD1 JUN NONO FGFR1OP2 TCIRG1 XRN2 PRDM2 REEP5 RBX1 BMP2K KDM2A SGPL1 HDGF EIF4H SCAND1 GSTP1 CLEC4E EIF4A1 LRRFIP1 TMEM127 MT1E RPL10A NCOA4 TP53INP2 NCOR2 IL1RN SHKBP1 PET100 ALCAM TMEM258 SLC25A6 NDUFS5 FAM120A PGAM1 UBB MS4A7 P2RX4 RHEB TIPARP DMXL2 RPL23 DENND3 CSNK1A1 SH3KBP1 RNASET2 ATP6V1F RPS20 RIT1 SRC UQCR10 ATP5F1C GBP2 SAMHD1 STT3B TMA7 JUNB ADAM10 SORL1 PREX1 GNAI2 SELENOK SOD2 BCL3 HNRNPK EIF4G2 SFPQ OSBPL8 TNF MAGT1 RAB2A ABCA1 DAZAP2 EREG LAMP2 RPL39 TACC1 ZNF207 EIF4A2 PLEKHO1 VSIR TPM3 CNN2 TYROBP TUBA1A ZC3H15 RPL19 HSP90B1 CSK CPVL EIF3F LIMD2 RBBP6 GTF3C6 CEBPB RTN4 ATG3 RPLP0 RPS8 LTAP1 GPX4 IL6ST LAPTM5 CFP CLN8 SELENOS HNRNPR HEXB YBX1 ARHGAP26 ZFP36L1 RIN3 PSMC1 COX7A2 EEF1D RALY HLA-B RPS18 NCKAP1L AFF4 KPNB1 SSR3 ITM2B MT1X SAMD4B UBA52 SNRPB2 DHX9 RER1 BRD2 TMEM123 MT-ND4 SMDT1 ELF1 MOB1A TXN MAPK6 MIDN RPS4Y1 PAPOLA EP300 ATP1B3 FBRS ARL4C ZBTB7A SRRM2 RBMS1 UBXN1 ATP6V1G1 RPS24 LEPROT MTCH1 TUBB4B PLEKHB2 RNF145 RPL5 HLA-DQA1 NDUFC2 FXR1 EMC3 WNK1 ATP5MJ BORCS7 DAPK1 VNN2 RIN2 TMSB10 SPEN SLC7A11 EHBP1L1 PILRA RBM8A REL XRCC6 RAB1B MAP4K4 VEGFA BSG SURF4 RPL13 HSPA5 HNRNPM SLC25A37 ERH HADHB SPI1 LMNA TNFRSF14 SQOR MAPK1IP1L MARCKS NIBAN1 QPCT RTF2 STX11 ENSA ITSN2 LAMP1 CD55 SLC3A2 IL10RA MCEMP1 RPL29 LGALS8 TNFAIP8 CSF2RB ITGA5 ALOX5AP IRAK2 NPM1 SLC8A1 CD36 PTPN12 SPCS1 CORO1A RBM25 HNRNPH2 UBE2A CYP27A1 CLEC2B OGFRL1 ERBIN BLOC1S6 SSBP3 CREBRF CMTM6 PTP4A1 RPS10 SRRM1 KDELR2 CD300E MCL1 CREBBP PPP4R3A RUNX1 RPS15A C11orf58 TCEA1 UBE2Z ATP6V0E1 C1orf122 HNRNPA2B1 PTPRC SNF8 MT1G ZEB2 MYLIP HLA-DRA BBLN CAPZB IL1R2 TSC22D3 TMEM167B SMAD7 CYCS LPXN RPS23 ELOC FOS OXSR1 PCBP1 PABPC4 EDEM1 DDB1 RAP1B PPP1CA PLEKHA2 RPS11 IRF2BP2 CASP1 CCNY UBL5 TKT ZNF385A ENO1 CHP1 SIVA1 SH2B3 CNIH1 RAB21 KIF5B ERP44 ACTR2 GPX1 H3-3A HNRNPA0 EMP3 H2AZ2 CSNK2B ASAH1 NDUFA11 CCNL1 MAP7D1 STK40 M6PR IL10RB RPL36 PABPN1 COX6B1 RPS6 RAB5IF ATP2B1 MICOS10 RPL22 NDUFB4 TREM1 RANBP2 EIF3K SSBP1 SSR2 RAP2B RAC2 RPS5 IRAK1 UBE2E1 HPSE CTDSP1 NAPA MXD1 CD74 RBMX GRK3 GNLY NDUFA2 RAB8B PFKFB3 UBE2R2 GABARAPL2 ST3GAL6 IGSF6 SDC2 MACROH2A1 CEBPD COX7A2L MBOAT7 SLC7A7 SERF2 SGK1 BZW1 NDFIP1 RPL35 CHMP2B SQSTM1 MT-ND4L PSMA1 SNRPD2 RAB20 ALDH2 EIF4EBP2 HADHA EEF1B2 BRD4 ZFP36 SKIL METRNL CAST TMEM176A SH3BGRL3 PRRC2C AP3S1 GAPDH CDC42SE1 SAT1 DSE WAC ACTB RPS9 NXT1 RPS16 SMCHD1 CSDE1 RGS2 LST1 BAZ2B DDX3X FAM107B CTSS CD63 BACH1 MT-ND2 SYK ATP5F1E BCL2A1 RIOK3 MARCKSL1 MBP SERPINB1 ATP5MC2 ERO1A STK24 H2AJ SATB1 PIK3R1 MAP1LC3B TMEM51 YTHDC1 RASSF3 CAP1 GDI2 FCAR EWSR1 ALKBH5 JTB GABARAPL1 CDKN1A USP16 RPS7 PPP2R5C ROCK1 CYB5R4 TNFAIP3 PPP1CC ANXA11 SPPL2A MYH9 ATP6V0D1 CKLF COX8A WBP2 ZBTB43 PPP1R15A MKKS SYNCRIP IL13RA1 SNU13 HP1BP3 RPLP2 DDIT4 MAP3K8 CDC42 VOPP1 ACP5 IL3RA CUX1 SNX18 DENND5A OCIAD1 ADM BAX ILF3 GBP1 PIK3R5 CD14 PSME2 PRELID1 MBD2 RPSA RASGEF1B SRA1 PDIA3 FKBP8 LGALS1 FUS SEPTIN9 GADD45B CD9 TGFBI ACADVL POLR2J PTMA CORO1C UBE2E3 HINT1 IST1 LAIR1 CD81 ARRB2 ATP5PF HLA-A NACA PSAP PAFAH1B1 FKBP1A COMMD6 ING3 GLIPR2 LSP1 GNS PLIN3 NFE2L2 SLC16A6 CHD2 HLA-DPA1 NDUFB11 UQCRH SEC62 SRSF2 PDE4B ZC3H11A PTBP1 SERPINA1 LMAN2 CAPZA2 CARD19 HAVCR2 RAD21 CDC42SE2 DRAP1 TSPO BASP1 EEF1A1 MARCHF2 BTG2 RHBDD2 SLC39A8 PGK1 TIMP2 LGMN PFKL VCAN CPD SERBP1 TAF10 TOMM20 FOSB CHCHD2 MYO1G NUP214 SP3 SRGN VIM ARRDC2 HSP90AA1 MAF1 MAFF PSMB7 RPL34 LYN FCGR2A RPS25 PNPLA2 TMEM170B HNRNPDL ARLN SUMO3 COX6C G0S2 SDCBP CD68 TMEM167A PJA2 HNRNPU AP2M1 RPL14 ACTN1 H2AZ1 ATXN1 ATP6V0B FOXN3 TNFSF13B ELOB HNMT GHITM TNFRSF1B ATP5F1B GLIPR1 EIF3H RPN1 GPR183 KLF10 CSTB CD44 GLRX HMGN1 RPL38 PPP1R14B CTSB EMILIN2 VMA21 TRMT112 PTTG1IP DNAJC8 COTL1 TMSB4X PFDN5 G3BP2 RNF130 CCDC88A PSMD7 HNRNPA3 RPS15 HNRNPA1 TRABD IL1B DNTTIP2 PRPF40A C19orf53 MEF2D NUCLEOLIN HLA-DRB1 SKAP2 LCP2 SSH1 SLC15A3 SERPINB9 RPS21 PRKAR1A ATP5MC3 COX7C RGS10 CLEC5A PEA15 TAGLN2 PSMD8 USF2 RPL36AL EML4 FYN DDX3Y PAG1 LYZ AKAP17A NSA2 AHNAK SSR4 GAPT RELA RBM17 SSR1 YWHAE ZFAND3 ANXA2 POLR1D WASF2 ZFP36L2 ADPGK NCF1 P4HB GNA13 CLK1 SH3BP5 TBCA CLIC4 MPP1 GNB2 RPS19 HSBP1 MYL6 EHD1 MT-ATP8 OSCAR ENTPD1 CFL1 TPP1 ALDOA PDIA6 SNX10 IER5L ATP5ME CDC50A EIF3I ACTN4 TGFB1 NFKB1 DRAM1 SUB1 IRF1 RPL24 NPTN UBE2B ARL8A TPD52L2 GNA12 ATF3 NFKB2 CIRSR PHB2 AHR CCNDBP1 S100A4 ZMIZ1 PPIA TMEM9B SUN2 IQGAP1 MT-CO1 HNRNPD SPG21 HECA EIF3E HCK AQP9 BRI3 NXF1 ARPC2 FNBP1 MLF2 ARRDC3 AURKAIP1 LRRC25 RPS14 PHC2 SLC44A1 NDUFA12 ARL6IP1 SF1 CHMP4B PARK7 SCAF11 PHIP COXFA4L3 SPHK1 MMP24OS TAPBP WDR45B CALCOCO2 ANXA1 PRNP ZNF655 CALM2 CFD NOP10 ADAM17 FAU RAPGEF1 CSTA OAZ1 PSMA7 IER5 NKG7 ERGIC3 COPE RPS6KA3 WSB1 PRDX1 SREK1 SZRD1 ARGLU1 MARCHF6 ERGIC1 EPC1 SEC11A TMEM176B CANX COX5A AKIRIN1 YWHAQ RNF144B RNF13 ANAPC16 SNX2 TGOLN2 HMGA1 PPP1CB PRCP PPP1R18 UQCRFS1 RABAC1 CDV3 ERP29 YY1 IRAK3 ARHGDIB LPCAT1 EIF4E2 RPL27A KTN1 OSER1 CITED2 EEPD1 FUCA1 RPS12 ADAR SELENOH CYBB HLA-DPB1 CD99 PATL1 LRP10 GALNT1 SPAG9 RAD23A EIF3M SDF2L1 MAFB RPL3 CREG1 EMD TRA2B CARD16 CRTAP TMEM219 UBALD2 HLA-DMA KHDRBS1 RPS27L RNH1 TES ITGB2 SUPT5H CIRBP EIF1 MT-ND3 MAZ KMT2C ETS2 BID CTSH RPL7A TOP1 PTK2B ADAM9 MSR1 COPA GSTO1 ETV6 CD53 LYST WBP11 GMFG SSU72 CD58 RBM47 SON NDUFB1 SMG1 POLD4 UCP2 GGNBP2 STK10 CIMAP1B CXCL3 LACTB SLC43A2 USP3 CLEC7A VDAC2 RYBP PID1 PSMB4 GPCPD1 NDUFA6 CREM ICAM1 HLA-DMB TOM1 UQCRB CD164 JUND DOK3 CD52 PIM3 MT-ATP6 BNIP3L PTGS2 MYO9B COX5B DAP ENY2 MT-ND1 SEC61G MAPK1 DNAJB6 RBM3 TMEM50A CCL4 PCGF5 TMBIM6 RPL36A ENG YBX3 AZIN1 SNRPB CBX3 ATP5MF MIF BTF3 AZI2 GAB2 ANKRD12 PDK1 CYBA FYB1 PSMA4 SUMO2 SRSF7 VASP IK RGCC GUK1 RILPL2 DOCK5 ULK1 CEP170 OS9 SH3BP2 RPL41 EIF3D DEK EVI2A KLF6 S100A6 DBI SARAF IL2RG PURB RPL6 MED13 PIK3AP1 RAB5A RSRC2 PGD STMP1 ZFYVE16 ALKBH7 THBS1 CNPY3 SERPINB2 EAF1 IER2 TOMM7 QSOX1 RNF213 EIF6 WDR83OS MT-CO3 HERPUD1 PPIF RPL7 CXXC5 RNASE6 RUNX3 CASP4 KRT10 NUMB WARS1 S100A12 C9orf78 SLC25A5 PAFAH1B2 VMP1 UXT SIRPA ETF1 KLF4 CELF1 STRAP SLC2A3 TPR UBE2D3 EFHD2 ADD1 CCDC69 HILPDA CYB561A3 TLE3 HLA-DQB1 HK2 ARL6IP4 SERINC1 SUSD6 FOSL2 ZFAND6 CLIP1 SLC66A2 XRCC5 IFITM10 METTL9 INSIG1 BTG1 NDRG1 ARHGAP30 BRK1 CYTH1 USP4 GPSM3 CD93 RNF7 NUP58 RPS13 COPS9 CLTC DUSP6 YPEL5 SLC2A6 BAZ2A SUMO1 RNF19B MKRN1 CNBP RPL37A SLC25A3 NOTCH1 NDUFB2 LCP1 TPI1 MOB3A KDELR1 ATP1A1 MT1F POLR2A HNRNPH3 NFIL3 ARF1 ARPC5 TCF25 PLEK RPS27 SKI OTUB1 UQCRC1 IQSEC1 CLTA WTAP APOBR ARPC4 RPL11 NPC2 SLC38A2 HCLS1 RAB1A OSTF1 AIF1 LDHA TRAPPC10 RPS4X TMEM138 RPL23A PAK2 STAT3 PDE4DIP S100A9 CYLD APOBEC3A NUCKS1 WDFY1 TRIR UBC UBE2I HNRNPH1 ARFGAP3 RAB7A SBDS PLEKHO2 IFNGR2 NDUFA1 ZSWIM6 SLCO3A1 S100A11 SEC14L1 HM13 MTDH SF3B5 ST3GAL1 PTGER2 MT-ND5 CTSC PPP2CA HLA-DQA2 MRPL54 ATP13A3 MYO1F LILRB2 PTPRE ARHGDIA NEDD8 TANK EIF3B SAP18 MAP3K2 EIF5A CYTIP RNPS1 MSN DDX6 IER3 LIMS1 ARPC3 SAMSN1 ELL2 SF3B6 CCL5 TRA2A UBXN4 TAB2 ZFAND5 MAP2K3 ADIPOR1 HNRNPUL1 FLOT1 UFM1 CSGALNACT2 SPCS2 SERP1 RPL17 MT-CO2 ARPC1B ARID4B PHACTR1 HSP90AB1 H3-3B PARP14 ZYX PNISR VCP LRRK2 ZNF706 IDS TRAM1 ATP5PB B4GALT1 CIB1 MNDA NFKBIA PDXK EIF5 MDM4 PPDPF DYNLL1 ATF5 WAS CTSZ CYTH4 SRP14 LAMTOR1 YWHAZ ANXA5 CTSD APLP2 UBE2L3 SRSF11 RPL32 STAT1 DDX24 ISCU SFT2D1 EID1 DIAPH1 TAX1BP1 ANXA7 FNDC3B ARF5 KIAA0930 KMT2E TLR2 VAMP2 CD48 RGS19 CAPN2 CSRNP1 RNPEPL1 ARL8B DDT PLP2 CXCL8 TXNIP CYRIB CYP1B1 TNFAIP2 FGR THEMIS2 RASSF2 OST4 B2M PHLDA1 EVI2B PTPN6 RBPJ UPP1 MYD88 ATP5PO GK SEPTIN7 DNAJC7 AGTRAP SULF2 RXRA GNAS N4BP2L2 RNF24 PTP4A2 NRGN VPS28 CCNK PSMB3 FMNL1 RPS27A PTPN2 SH3GLB1 KCTD12 COXFA4 VDAC1 ATP5F1A RHOG MTPN TGFBR2 CSF2RA YME1L1 RASSF5 RAB32 HLA-F OAZ2 DNAJC3 TPT1 RAB11FIP1 COX6A1 PELI1 MCUB OLR1 AP1S2 TAP1 POLR2L EIF3A SELENOF TLE5 SLTM CFLAR CD82 PDLIM7 NKTR RPS26 CSF3R HSD17B11 CHMP2A CHD4 ACTR3 HCST ATXN2L RALA RAN SP100 VAMP8 STXBP2 RPL18 SEC61B GNAI3 NUDT3 SUPT4H1 NOTCH2 PDCD6 CAMTA1 DAPP1 RPS2 CAPG MED13L NCF2 RRAGC ARL6IP5 BIRC2 TUBA1B PSMB8 RHOQ EIF3G RPL21 PDCD4 GNB1 SRSF5 SYF2 PAIP2 POMP PLIN2 ARF3 YWHAB RALGDS HLA-E LGALS3 PCNP HMGN2 KDM6B PRDM1 FCGRT RPS3A ALOX5 FPR1 RPL26 GLUL UBN1 ZNFX1 SNN NINJ1 DDIT3 MGAT1 CELF2 TPM4 ATP5PD SRSF9 CD37 CALHM6 RSL1D1 ATP5MG ARID5A LENG8 RPL30 SMS CAPZA1 EIF4B CDC37 RPL4 AP2S1

Column: 12951_2024_2364_MOESM5_ESM.xlsx-DEG_CD4__Memory-Gene_Symbol
Genes (1872): DDX24 MT-ND1 PSMC3 THOC2 ATF4 SAP18 LCP1 DUSP2 RPS6KA3 PTGES3 SEPTIN9 MFF PDCD6 DDX39A SRGN ARHGEF1 RPL10 STRAP DEAF1 TIGIT PSMB10 MTCH1 SMC4 RPS2 PDCD4 CTDSP1 EIF5B KTN1 DIP2A UBE2R2 FAM162A EEF2 RICTOR ECH1 UQCRFS1 PMPCB TXNDC12 TMEM59 ZNF274 RPL32 GRK2 CAPZA2 IFI16 TOMM20 AP2S1 AUP1 RPL12 BLOC1S1 MYH9 BIN1 ERH PHF3 TMED10 IDI1 CHD1 OSBPL8 B2M DDX5 CHMP7 CDKN1B TNFRSF25 TCF25 MAZ SERPINB1 PIN1 METTL23 CAPN2 MT-ND4L SRSF7 DEGS1 CD81 MAT2B NDUFB7 TNFRSF14 SMG1 IREB2 ITM2B DOCK8 TRIR DEF6 TC2N ZC3H13 HSPE1 R3HDM4 TUBA1A CCT3 SMARCA5 BIRC2 EZR ANXA1 ZNF101 WBP11 ATP5PD SRPRA PCM1 PPP1R10 MRPS18C RBM27 KRR1 TAF9 PGLS SH3KBP1 IDS PSMD2 SMC3 CD7 NDUFAF3 ERO1A COX5B COPZ1 RETREG1 DDOST AIP UBL5 RER1 FBXO7 DDX6 SMU1 PCNX1 COX7A2 ZNF655 TPR CSK RPS21 C1orf56 ARF5 BAX DYRK2 GLTP AFF4 SELENOM PDE4D NDUFA5 CAP1 VAMP8 RWDD1 APRT MRPL34 DUSP1 PSMC1 TTC39C DUT NFATC3 H1-10 TAF15 RPL24 PDCD7 SUMO1 DNAJA1 RASGRP2 RPL35A NDUFA13 COPS9 CCDC12 HNRNPDL PPP1CC NDUFA3 LSP1 JTB SIRT7 TRMT112 RGS1 CITED2 TMEM14B UQCRH MRPL9 STMN3 TRPS1 SPTAN1 CNOT6L TSLIG1 FAM107B TMED4 BSG SLC25A3 CNBP AAK1 ZBTB1 TSPYL1 OCIAD2 PRP4K PARK7 C16orf54 TBC1D15 IL2RG RPL36A FMNL1 MBD2 USP47 JOSD1 TGFBR2 YWHAQ N4BP1 BCL9L TMEM243 EEF1B2 FAM32A RPL18 NFKBIZ TOR1AIP2 TM9SF3 CDK13 PLP2 RALA TMSB4X PSMD12 MMADHC ZNF276 TPM3 SEC61G CD47 RPL38 NDUFB1 RPL13A DCTN3 ODC1 ADD1 HNRNPU STUB1 FIS1 LAMTOR1 ICOS PRRC2B CCT8 PAN3 RPS24 MYDGF CNOT1 ISCU PPP1R18 JUND NONO CDKN2D RPS15A HCLS1 SRP9 NCK2 EEIG1 ATP5F1E ODF2L PHF1 BAZ2B CD3G COMMD2 PSMA4 TSHZ2 UBE2B TOMM7 TMEM238 RPS27L PIK3IP1 CORO7 GTF2A2 ZNF511 PITHD1 NACA SEPTIN1 ZC3H8 GPSM3 SF3B2 NEDD8 TMEM123 TIAL1 HNRNPK MT-CO1 TAX1BP1 ERP29 PSMD8 HSD17B11 GIMAP4 RNF213 SYNE2 RPS12 NDUFB10 DDX3Y PDIA3 CD3D EIF3G PIM1 MT1E RIPOR2 H4C3 TUT4 SCAND1 VDAC2 PHACTR2 VIM SEC61B CNOT2 POLR2G CCNH PLAC8 HERPUD2 BICDL1 ACTG1 TUBB LRPAP1 KPNA4 TNFAIP3 CD27 ZNF791 ATRAID CIB1 CRIP1 RBM26 PDCD10 EIF3H NUCLEOLIN HSPA9 BCLAF1 ZBTB44 DEK RNF115 RSBN1 MRPL57 MRPS7 TMEM87A CD99 ICAM2 SYAP1 HLA-A TTC14 GPX1 PIM3 PSMA5 POMP LBH CCR7 EPC1 POLR2C COX6B1 RPL7L1 CTDNEP1 COX7B CCND3 TMSB10 PDE4DIP IRS2 METTL26 LAPTM4A ANKRD36 PRELID1 EIF1 TPGS1 CCT4 SUZ12 MRPL23 CIRSR WNK1 SET CAPZB HECA BDP1 PYURF ARPC5 SMIM19 SLFN5 MFNG DCP2 CSNK1G2 MT-ATP6 HELZ TRMT10C POLR2L CD37 ZNF430 AKAP13 RFC1 HSP90AA1 FKBP1A CANX SUN2 SKI XRCC5 GPATCH8 YBX1 USP3 SSBP1 RCSD1 URI1 PHF11 ATP5MG BTF3 BUD31 GRAMD1A THEM4 GABARAPL1 C19orf53 MRPL11 SETD2 CCNDBP1 CNOT7 LITAF DGKZ HEXA STAG2 SNW1 YTHDF2 MBP GDI2 BOD1L1 ENO1 CSNK2B ZFP36L1 PKN1 UBE2L3 IL16 PITPNC1 MGAT4A GHITM NDUFAF8 ARL4C CEP57 IL4R TSPO FKBP8 HMGN3 DNAJC7 HNRNPM SSB UBL3 RETREG2 ZNF638 HNRNPA0 IER2 ALKBH5 DDX17 H3-3B MORC3 GYPC KXD1 ANXA7 PSMG2 SCAF11 KMT2A EIF3D TNFAIP8 SH3BGRL TMEM230 HMGN2 PCBP2 HNRNPR FYB1 LAMP1 SLC25A6 FOXP1 ANKRD13D RAP1A BAZ1A POLR2A SPCS1 ATP5MF TBC1D10C SMIM26 DCP1A FNBP1 IRF2BP2 PPCS AATF MORF4L1 RBBP6 NUCB2 FAU LAPTM5 GNB2 TXNL1 ASXL1 REX1BD NBEAL1 DNAJB14 NCBP2AS2 ACAP1 SF3B6 DYNLRB1 RAD23A FOS ARRDC3 ZNF207 ANXA11 TXNIP EIF3L RBM22 RSF1 CAPZA1 CHCHD10 PPM1K SNF8 SH3GLB1 RBM3 SAFB2 PGK1 PIK3R1 UFD1 EIF3M C1QBP PGAM1 RPS9 TMEM219 RAB2A H2AZ2 TRPC4AP PDAP1 SOD2 PA2G4 CASP8 SFXN1 CD69 BUB3 RAC1 CHURC1 SNRPE MED6 EIF5 DAZAP2 NR1H2 ATP6V1G1 YWHAZ CHMP2A SQSTM1 CLTA VPS29 IER5 CTNNB1 ITM2A ACTB CSNK1A1 TPT1 LCK TMEM248 TSR2 RNMT UQCRB YWHAE MZT2A TPI1 PDCD2 CALR GBP2 TAF10 FXYD5 SF1 PCF11 GTF3A CBX3 MAPK1IP1L P2RY8 RPL41 SSH2 HLA-E SINHCAF SLU7 NUCKS1 RPL3 RTF1 EIF1AX SESN3 ITSN2 STK17A COPS6 ATP6V1F BEX3 PAPOLA EPS15 ENY2 RILPL2 RBM4 VPS28 PCBP1 POLE4 FRG1 FAM50A LEPROTL1 HIGD2A GNAS CDC42SE1 PAK2 HAX1 MRPL33 ATP5IF1 TBL1XR1 SRRM2 CHMP3 RNF19A RBM7 STAT3 SOD1 UBE2V2 MXD4 NDUFB2 CDK12 RPS15 BIRC3 FMC1-LUC7L2 SRP14 SPSB3 PRDX5 PRPF38A EEF1D IK RPS14 STK10 EIF2S3 CD74 MLLT3 CHCHD2 NHP2 SAMSN1 CAMK4 FLNA AQP3 DYNLL1 MPHOSPH10 FBRS NDUFC1 RBM8A RNF168 MRPL47 VAPA HSPA8 APEX1 NUDT16L1 DNAJC21 NDUFS5 TGOLN2 LDHA JMJD1C EPB41 UQCRC2 HSP90B1 MARCHF6 ACTR3 SFSWAP OSTC MED10 SRSF10 AKAP17A SDHA HERPUD1 UPP1 PSMB9 EAPP MAP2K2 TMED2 MLF2 SLIRP GLIPR1 CDKN2AIP ATP5MC3 BIN2 PDIA6 PPP1R15A DDX39B MXI1 HNRNPA3 ARF6 CCNG1 KLF6 OCIAD1 PRPF8 RGCC PSMB8 ARHGAP4 RPLP1 ACTN1 VPS51 SLCO3A1 PSME2 EIF4G2 SBDS ST13 STK38 IL6ST KANSL1 COX7C RPSA C6orf62 MYL12A RALY TIMP1 SP100 THAP11 CLDND1 HAUS3 RPL39 AP2M1 SNRNP70 BNIP3L WDR1 WDR33 PSMD13 GSPT1 CHD3 SNRK DDX3X RPL4 SAR1A EIF4A1 MT-CYB NIPBL APH1A PRR13 MED4 RPL7A JAK3 U2SURP CD2 TAF3 EIF2A KIF2A SRP19 NICOL1 NUDC ISCA1 ESF1 BZW1 ZFP36 NDFIP1 RPL35 AKAP9 TENT5C CTSS IQGAP1 THRAP3 SERF2 CAND1 FOSB PRDX2 HLA-B TMA7 MRFAP1 HINT1 EEF1A1 RASSF5 ARHGAP15 RPS19 RPS6 GLRX APBA2 SYTL3 COTL1 RAP2B ETS1 SNRPB RASGRP1 PAG1 SIGIRR RPLP2 TMEM258 SLC38A2 TOMM22 DBNL VAMP2 MSN ELP2 ACP1 EMC4 RPL29 MICOS13 TAPBP ARL6IP5 EMB ATXN1 ATXN7 NUP210 GLRX5 CMTM7 ASCC2 EWSR1 SERBP1 TCEA1 KMT2C BCL11B SUMO2 RTF2 NASP H3-3A GIMAP5 MATR3 RPS20 PRPF6 RESF1 CD48 DGUOK COMMD6 ZFP36L2 TSPAN14 MAF1 SPOCK2 RPL30 CELF1 LDLRAP1 VMP1 CYTH1 HGSNAT TLE3 RPL37A PHC3 EMC3 SERINC1 LSM14A PPIB KRAS SUMF2 ASH1L SSR3 USP16 HNRNPD NDUFAB1 DBI WIPF1 ARPC4 HSP90AB1 ZNHIT3 SPINT2 CAST CHD2 MT-ND3 TRAPPC2L SNX17 HLA-F EIF3F MCL1 RBM39 CLIC1 RASSF3 CSNK1D TRIM28 POLR2J MT-CO3 DOK2 NIFK UBE2D3 CDV3 MRPS15 EML4 TRAM1 DHX9 SLC3A2 COX6C MRPS6 TKT PNPLA2 CNN2 FTL HSPD1 ID2 DRAP1 CTSD REL CSGALNACT2 SRSF2 NSA2 RPS3A SELENOK SUPT4H1 FBL NFKBIA NSRP1 CXCR4 KLHDC2 WSB1 MTERF4 NCBP2 BRI3 TSTD1 NEMF POLR1D KIF5B UBE2G2 KLHL36 ERBIN PHYKPL RNF126 PSMD4 HADHA MARCHF7 SH3BGRL3 SVIP RPL7 PSIP1 COX8A ANKRD49 ANXA2 DAZAP1 PEBP1 ILF2 YIPF4 RBIS OPTN SDHB OSER1 METAP2 SNRPC MRPL41 SFI1 TMC6 PLK3 PSMB3 IFITM2 PHB2 RPL27 SUPT5H TTC19 IRF3 XRCC6 LDHB OAZ1 MSL3 GATA3 RPL17 ISG20 PTBP1 CSGALNACT1 CYCS RPF1 TMED9 DDT ILF3 DIAPH1 EIF4H RAB5C GPR183 HNRNPH1 ARPC1B CSTB TAOK3 SPCS2 NDUFB4 COXFA4 MSI2 RPS4X CTSB CCT6A PAFAH1B1 EIF4B POLR2J3 BEX2 RPL36AL RHOA NRBP1 MIF C11orf58 ABRACL ALDOA CDC42 SRSF5 ZNF706 ARHGAP9 VDAC1 DHRS7 HNRNPH3 S100A10 RPS13 HERC1 PRMT1 GRK6 PDCD5 KLF13 ENSA DAP3 ELF2 RAC2 TNIK CFAP36 KLF3 MT-ND6 SRSF6 SCP2 SMARCE1 FDX1 PRKCSH MKRN1 ABHD17A MT-ND5 RPL26 RHOF PKM ROCK1 STAT5B TMEM165 SEC11C ATP5F1B TERF2IP BLOC1S4 TCF7 RASA3 GRB2 AKNA MYL6 MDH2 NFKB2 MT2A RNF7 ANXA2R CNPY3 PCSK7 TBCC CCT2 CASP4 LTB ATP5PB MYC OGA SLC25A5 GADD45GIP1 TMC8 RBMS1 UBA52 ATP6V0E1 SELL CEBPB YIPF5 CD5 DNAJC8 RPL22 SELENOW CD52 TRAPPC10 PNISR COPA PSAP P2RY10 SMIM7 RPL6 UBXN4 XBP1 PPP4C RPL27A PIP4K2A RBM23 MAX ATP6AP2 SMAD7 ZNF292 CFLAR TRA2B ATP5MK KDELR2 DGKA UBC CMPK1 LGALS1 EIF2S2 WASF2 PPP4R3A RACK1 SAMHD1 ABHD14B RBX1 EIF1B UQCRQ MT-ATP8 PTPN7 SNRPD1 SNRPB2 PNN ZFAND6 GZMM ZBTB35 KHDRBS1 ITGB2 ARID5B HNRNPUL1 GPX4 ANKH AP3M2 NPM1 BPTF MPC1 TUBA1B IFITM1 PPA1 RHOH LSM5 SNRNP200 SF3B5 PFDN1 PCNP STK4 TMBIM6 PUF60 TNFRSF1B ZEB1 RAB8A CD4 SYF2 RPS16 STMP1 SMAP2 MAGOH TXN CCL5 NLRP1 RPS27 GIMAP7 ARL2BP EXOSC6 MTDH MBNL1 CHMP1B CCM2 SPTBN1 PHIP PDCL3 LEF1 RPA3 SP3 ATP5F1D SF3B1 S1PR1 KMT2E SRSF11 BRD4 SMARCC1 KDM6B HNRNPF P4HB PTP4A1 PLEKHO1 CALM3 IGBP1 JAK1 CD44 TMEM204 ELOC LGALS8 SEPTIN7 RTRAF H2AZ1 CREBRF PEX16 MARCKSL1 NOL7 AKIRIN1 PFN1 OFD1 EVI2B CALM1 IRF1 ATP5PO KARS1 NDUFA2 CSDE1 ARPC3 YTHDC1 CD247 CACYBP WTAP MBD4 ZMAT2 CD46 MECP2 ARHGDIA RBM38 SNU13 ANP32E MRPL20 KLRB1 SIRAL2 SSU72 CYBA PSMB1 PPT1 SSNA1 DYNLT1 CMTM6 SRSF9 RPL21 TNRC6C METTL9 TNIP1 RABAC1 GGNBP2 RPS29 GMFG NCF1 NR3C1 SAT1 CENPC RPAIN RPL9 CEBPZ TESPA1 SMAP1 HEBP2 UFC1 ZC3HAV1 STT3B DENR H1-2 PPP2R5C THUMPD1 PLAAT4 CWF19L2 MT1X ATP1A1 CRBN ATP6V0B SLC38A1 DDX46 U2AF1 CCDC59 ADH5 APBB1IP GLS RCAN3 DNMT1 TXNL4A SELENOF S100A4 EMP3 TMEM50A KRT10 RPL19 DDX21 ZBTB7A CALM2 TUFM RPL11 CD96 NDUFC2 RBL2 ABLIM1 UBE2D2 ITK ALKBH7 NT5C3A PSMD6 FAM89B REEP5 MRPL52 GTF3C6 PPP1R14B SNRPD3 CCZ1 PPIA TCP1 SON NECAP2 RPS10 NIBAN1 DAD1 CELF2 MGST3 PMEPA1 RPL13 UBA2 KDM5A TMCO1 FAM204A CCDC85B IL7R PRPF40A CDC25B ANP32B NUMA1 SRP72 RPS25 BCAS2 ACTR2 CREBBP BRK1 STING1 NDUFA10 PPP1CB PRDX6 NSMCE3 WDR82 BTN3A2 TGFB1 MAP3K2 PRPF38B RORA NELL2 KLF2 ATG12 THAP12 SLTM MAGED2 PBXIP1 SS18L2 GNPTAB PNRC1 PSMA1 RUNX3 HSPA5 DPP7 MAPKAPK2 ZC3H7A TLN1 HECTD1 ARRB2 ZNF24 FBXW5 PRMT2 SHFL GUK1 DNAJC15 ANKRD44 TOX4 GNG5 GNAI2 IL2RB AMD1 OGT BFAR RAB7A GIMAP1 EIF1AY ARGLU1 ZAP70 NDUFB9 XRN2 RANBP1 TOMM5 MED15 HNRNPA2B1 TNRC6A TRABD FAM177A1 C9orf78 PTPN2 RPL10A THOC7 PRDM2 LMAN2 GCC2 SRI LMNA FLT3LG RPS26 SYNE1 RBBP4 BBX RAB21 F8A1 BAZ2A CCT7 PSMA7 NGDN SLC2A3 PPHLN1 PPP1R2 HNRNPL SEMA4D EIF3A FUS NAP1L4 KDM7A FBXO33 POLD4 RNH1 DDX50 PABPC4 WDR74 JUNB MRPL54 PTPRCAP UBXN1 CCSER2 PTMA COX6A1 CIRBP PSMD7 ARF4 DNM2 PTGER4 YPEL3 NSD1 CD55 RAB11B LIMD2 UBE2M BTG1 CDC42SE2 MAPRE1 MAF ARRDC2 NDUFB5 BORCS7 TPP2 TGIF1 COX14 KPNB1 S100A6 ITGB1 CD6 LARP7 FYN BUD23 TRAF3IP3 THAP7 MCUB CIAO2B GOLGA4 CD3E PKIA MAP1LC3B SNX9 NDUFB11 VPS13C CEMIP2 RBM17 RELB RB1CC1 BNIP2 MDM4 PSMB6 CUL3 DDIT3 CREBZF CAMLG RABGAP1L RPS19BP1 SOCS3 OTUB1 GON4L RPS7 PACS1 RNF145 EMD UQCR10 ATP5ME MYLIP STK17B PASK CYTIP CUTA CLK1 PPM1G PSME1 TAF1D ESD NDUFS6 NLRC5 GSTP1 ZNHIT1 ZRANB2 DNAJB1 USP34 ITGB7 DNAJC19 SUMO3 ARFGAP2 PPP1CA CCNL1 PTRHD1 WHAMM LAMTOR5 NDUFA1 ARL6IP4 NKTR CYRIB RBBP7 GTF2I SMDT1 RPS23 PET100 ELF1 ARHGAP30 LIMS1 YPEL5 ADD3 COX16 DYNC1H1 PRNP NOP53 RSL1D1 EID1 MAP7D1 POLR2I RPS27A MPC2 LTAP1 SH3YL1 IQGAP2 GLUD1 RAN TECR SKIL HIF1A TAGLN2 COX7A2L BRD7 MAL SPATA13 RPL22L1 HP1BP3 MRPL51 SRSF4 UCP2 CDK11A CCND2 PPIG STK24 NOP10 BTF3L4 BTG2 MZT2B YWHAB IL10RA NELFE MRPL43 CD28 SNRPD2 OS9 WDR83OS SELENOH SNX6 ADAR MLLT6 RPL34 ZCRB1 RPL15 CLNS1A ATRX ATF6B PAXX SKAP1 NDUFB3 TCP11L2 LAT EHD1 ERP44 EIF5A UTY RAMAC ATP5MC2 USP15 HLA-C TOPORS ORMDL1 RGS10 RHBDD2 AURKAIP1 OST4 TES RPL28 SYPL1 PJA2 ARID5A DDX27 MPHOSPH8 YME1L1 TSC22D3 PRKCA ORAI2 NAP1L1 OLA1 ATP5PF FOXN3 IL32 SORL1 SDCBP MRPL21 CREM DNAJA2 SSR2 CGGBP1 ANXA5 JMY DNPH1 RSRC2 TRIM8 SRSF3 FGD3 THYN1 TSPYL2 HNRNPC PIM2 PCGF5 DUS1L NPC2 RPL18A UBTF SSR4 DGCR6L SNRPA1 ADRM1 RPS28 SELENOT YPEL2 S1PR4 SURF1 CPNE1 RPLP0 CEP350 MYCBP2 ZNF394 OXA1L AIMP1 XPC NOP58 GLG1 RPS18 SERP1 POLE3 MACROH2A1 RBM6 LSM4 BEX4 RPN2 UGP2 ARLN TRADD TNRC6B ARF1 LPXN ATM MT-ND4 ZMYM2 NSMCE1 BBLN REST DNAJB6 FAM174C UFM1 SMCHD1 YY1 NDUFA11 CFL1 LENG8 LUC7L3 CYLD AHNAK WBP2 PTPRC MICOS10 ANAPC16 SNRPG G3BP2 TLE5 SIPA1 LAMTOR4 EIF3E NOSIP TLK1 HLA-DPB1 ALOX5AP SERINC5 EVL SARAF SATB1 GGA1 ATP5MJ RPL23A MYL12B SNX2 RSRP1 RELA MYADM USF2 NDUFA12 RNF181 WAS NDUFS7 UBE2N CARD8 POLR2K SNX3 COPE NDUFV2 MT-CO2 IMP3 SF3A2 SRRM1 CCDC66 OSTF1 CLTB POLR3GL LSM7 HAGH PSMB7 USP36 HMGA1 RNPS1 FXR1 RBM25 RAP1B RHOG SSR1 TBCA UBB BCL7B HNRNPA1 FDPS LRRFIP1 NUCB1 HMGB2 HMGN1 JUN ADI1 TSN RPS4Y1 PSMC5 RPS5 PRRC2C RPL23 RPL5 GAPDH EIF3I SIVA1 ANAPC5 RPL37 LGALS3 SNRPF GOLGB1 ARPC2 SREK1 NOP56 PFDN2 CMSS1 MEAF6 ERGIC3 PRKAR1A CHMP4B WAC TMEM160 IKZF1 CDC123 BRWD1 UXT RNF216 CCNI RPL14 NAA38 DSTN VDAC3 RNPEPL1 PDS5A LRP10 ETFB HCST RPS11 TMEM259 ICAM3 CWC15 TXN2 TSNAX SREK1IP1 DDIT4 GPBP1 ATP5F1C ZC3H15 DDX18 RASAL3 S100A11 SEPTIN6 RPL31 RNASET2 C12orf57 CD53 MOB1A CYFIP2 CHMP4A PDE3B NAE1 STAT4 COX19 RPS3 SKP1 SPCS3 RPL8 PSMA3 PABPN1 NCOR1 PSMB4 FBLN7 RBM5 LSM3 FNBP4 TTC1 PLEC GSTK1 GOLGA7 TAF7 KLHL24 PAIP2 RAD21 PRDX1 PSMC6 DHX36 ARHGAP45 N4BP2L2 CERK EIF4A2 NSD3 CLEC2B RPS8 CDC37 DARS1 SEC11A TBC1D4 RPL36 GNB1 NDUFA6 CCDC88C TACC3 VPS4B KRTCAP2 KDM2A PFDN5 MRPS21 FAM133B UBALD2 RBMX TRA2A ARHGDIB CD164 PTP4A2 ANP32A CNIH1 NUB1 MIA3 PPP1R12A ANKRD11 PPP1R7 PDCD6IP RNF125 ARL6IP1 FCMR GADD45B SP110 RNF166 TRAPPC1 GLOD4 CTSL HMGB1 KAT6A RIF1 FTH1 SEC62 MT-ND2 TTC3 ARID4B SECISBP2 DNTTIP2 MDH1 CLEC2D COX4I1 UBE2I EIF3B PABPC1 BRD2 NDUFS8 SDF4 ANKRD12 HBP1 TLE4 LRRC75A CORO1A PPDPF RBPJ SUB1 EDF1 PRKCH EIF3K LONP2 SHISA5 RSL24D1 ATP5F1A ELOVL5 ARID4A TMEM245 SFPQ GABARAPL2 VOPP1 COX5A RTN4 MOAP1 DUSP4 ELOB
